Paper: PMC8428776
Source: Rummagene, which extracts columns of genes from supplementary tables. Genes are given as human symbols even where the study used another organism, and not in the table's order.

Column: v1.xml-Table_4-Gene
Genes (8): ATM, ATRX, CDKN2A, DAXX, EGFR, MEN1, TP53, TSC2
